Paper: PMC12009240
Source: Rummagene, which extracts columns of genes from supplementary tables. Genes are given as human symbols even where the study used another organism, and not in the table's order.

Column: 432_2025_6200_MOESM1_ESM.docx-0-Genes
Genes (6): GAPDH, CTLA4, CD86, TROAP, ICOSLG, BTNL9
